Paper: PMC3439384
Source: Rummagene, which extracts columns of genes from supplementary tables. Genes are given as human symbols even where the study used another organism, and not in the table's order.

Column: pone.0044800.s008.doc-0-Gene
Caption: **Table S5**  Primers Used for Amplification by RT-qPCR. (DOC)  Click here for additional data file
Genes (9): ACTB, CTCF, FBLIM1, HSPB1, NDRG2, NSD1, SERPINE1, SRC, VDR
